Paper: PMC11329676
Source: Rummagene, which extracts columns of genes from supplementary tables. Genes are given as human symbols even where the study used another organism, and not in the table's order.

Column: 41467_2024_51096_MOESM4_ESM.xlsx-table1-Unnamed_0; 41467_2024_51096_MOESM4_ESM.xlsx-table1-gene
Genes (845): PDCD10 ARHGEF5 RALA TNFRSF12A MGST2 ACTG1 CRIP1 RSU1 ACAA2 BARX2 KRT17 GSTM1 SMC3 SERINC1 ANAPC13 ITGB4 KLF5 LEPROT NFIB MYH9 CENPQ SLC4A7 NDUFA6 FAR1 TMX3 TM9SF3 ACOT9 LGALS7 NDUFB11 CCN1 MANF NDUFAF2 F11R ATP5F1D PTPRF GPX2 CAPN2 GJB3 DUSP7 IFT172 SKP1 MYOF FST MKI67 RFC4 CREB3 MAPK13 XBP1 RIOK3 FABP5 RAB25 DKK3 EHF TMEM50A CENPA INHBA WNT5A CALU ARPC2 PTPRE PPFIBP1 LIG1 PAPPA SFN ATP2A2 NDUFC1 SQLE EIF4EBP1 SH3KBP1 PLIN2 GHR AIG1 PSMB8 MGST1 FURIN PIGY RHOC SLC7A8 EFNB1 CDKN2B BNIP3L P4HB TPM3 COX4I1 VAMP5 SLC25A39 MICOS13 PLEC SNRPF WFDC2 TMEM107 SLC48A1 H2AZ2 TNC GMFB FAM167A CDK1 AGPAT5 TRIM29 VAT1 PXDC1 RAB6A BNIP3 ACTR3 WIPI1 UBXN4 ATP5IF1 CAV1 HMGB2 MGAT2 PFDN5 EIF3I RAB2A HMGCR ANO1 FOS P4HA1 TMBIM1 GADD45G CD63 GPX1 PTTG1IP SRSF3 CENPW NDUFS6 RTN4 FBLIM1 PLS3 ARPC5 SAR1A UQCRFS1 TAF1D GLTP HTATIP2 CA5B NCAPD3 SLC20A1 KRT16 KLF4 KRTDAP PPIH RASA2 FHL2 PMM1 TIMM8B CCL13 CYRIB SOX4 CDCP1 PTK2 PHGDH MAGT1 TPPP3 MORF4L1 BNIP2 SOCS3 PBK HSPE1 PXK FKBP1A ADRB2 FOSB MFGE8 ITSN2 PDLIM7 DNMT1 GSR NDUFB10 CTNNAL1 APEX1 NPC2 MYL12B TAGLN2 FXYD3 LY6E NUS1 GALNT3 TMED10 CDK6 HELLS IFFO2 RAP2B ANXA2 PRKG2 MORF4L2 UBE2R2 SERP1 NCEH1 CKAP2L C1QBP RBMS1 EEF1B2 PFKP HSPB1 THEM5 H2AJ UQCRHL CXCL2 FAH TUBA1B SSR3 B2M EXT1 H1-3 NUCKS1 MMP10 RRM1 ACOT7 AIDA CNN2 KIF21A CHCHD10 ID1 HSD17B7 UBA6 LAMC2 CORO1B GJB4 NIPAL1 DYNLL1 NIPA2 ITGA3 GPX8 SERINC2 NCAPG TMEM140 LSM2 MAD2L1 SPC24 PTPN12 CTTN MYC JUN SMIM15 MDH1 CKMT1A GSN PYCARD NOP58 RAI14 H2AX RUNX1 SAT1 FKBP11 COX8A IDH3G ESYT2 PHLDA1 MYO1E YKT6 CA13 DNAJC3 SMC1A MYL12A RDH10 NEDD9 DAPL1 ITGA2 DMKN EMP1 ARHGDIA DUOXA1 DYNLT3 JUND ESCO2 NDUFS7 USE1 CAP1 PGLS COX5A ATP1A1 C5orf46 UBE2J1 PLET1 IMPDH2 FLRT3 TMC4 DENR HBEGF ACTR2 ST3GAL6 NDUFB9 RRAS2 MTPN KRT6B EGR1 GNG5 TACC3 NDUFA12 MED28 RNF11 ACSBG1 ATP5MJ ATP5PB CDH13 ATP5F1C MAF ATP5PD HSPA5 HIRIP3 TMEM54 IL1RN CENPF LXN ANXA3 PSME2 VCL PXN ALDOA C1GALT1 MAP4 EPCAM SRSF7 PAX9 SQSTM1 TSPO KLF7 NDUFAB1 PTN HM13 SERINC3 CTNNA1 VASP SNRPA1 CISD1 NXT1 ERO1A OS9 DERL2 TRMT112 UBA5 APLP2 LGALS1 AQP3 GNAI1 GPD2 IQGAP1 FOSL1 TMED9 EXOSC7 ILK CBR3 CALR MIMS2 EMB CAT EMP3 RCN1 NDUFB6 ARF4 NASP NDUFB5 NUPR1 LY6D DPY30 KCNK1 SH3GLB1 SSX2IP ASAH1 SRPRB SFRP1 ID3 SDC2 UPP1 CBX5 PSMD10 RAB18 PTRH1 KRT13 UBE2C CAPNS1 CPE CXCL16 JAG1 NET1 COL18A1 PDLIM5 ITGB1 NDUFV2 SPIN1 KCTD1 ARL6IP1 TGFBI STMN1 PCBD2 SERPINB6 POLD2 PROCR NDUFA5 CYTH2 IMP3 PTGS2 LSM3 UQCR11 ATP5MC3 UQCR10 PGK1 PDCL3 BLMH LAMP1 MAN1A1 SF3B2 PRSS22 NUSAP1 UQCC2 GJB2 TMEM109 ADH7 SPINK5 PMEPA1 SNX6 PIR TYMS RHOB SEC61B CMC2 EIF1AX CD44 HLA-DQB1 GCLM ADIPOR1 PRDX6 TRAPPC4 ATF3 PCDH7 TCEAL8 RBBP7 ATP5PO TRAM1 ANXA7 NFKB1 H2AZ1 SYT8 NDFIP1 LIMS1 CAST PPIC APRT YWHAG MAPK6 TMEM147 ITGB6 FKBP3 TENM2 SURF4 EEF1D RNASEH2C ATAD2 CDC123 CYC1 IVNS1ABP POP5 EFNA1 AK2 RTN3 SPAG9 HTRA1 HSPB8 PRRC1 ACBD3 ACTN4 IFITM3 SLCO2A1 ARL1 EIF3K ANXA8L1 NPM1 CXCL3 CAPG WWTR1 PICALM GNB1 ATP5MF COX7A2 NENF DDX39A LTBP1 UQCRC2 LAMA3 CTSH SH3PXD2A CSRP1 TMPRSS11D CLU HIF1A MAGOH ZYX SEC11C TINAGL1 TUBB4B MYO1B CYP51A1 ANXA8 CKMT1B ATP6V1G1 IL1A FYRD1 NTAN1 ITGAV PHLDB2 CD151 CST3 IGFBP7 SDHB HDLBP FERMT1 RAC1 CASP1 CTSC DSTN PRNP DPYSL3 WLS TMPO TIPIN COX7A2L CCDC34 CENPE PKM PDCD6IP DBI VCP IER2 COX6A1 ARPC5L PPP1R18 PHF5A KCTD11 ITGA5 NPM3 NDUFC2 HSP90B1 F3 SNRPD1 PLAU NAA50 PSAT1 HAT1 REEP3 TUBB6 SNAP23 STOML2 SDC1 ATP1B3 CFL1 IFITM2 PALLD MAP7D1 LYPD3 PTBP3 AKR1B10 RNASEH2A ABRACL ACSL3 PORCN PRIM1 CCND1 CAMK2D IGFBP2 CCND2 CDC20 CDKN2A HADH RRM2 RAB32 USO1 AK1 HMMR ATP2B1 ROCK2 B4GALT1 FAM162A NDRG1 LSR IFT43 PI15 PDIA6 VMP1 IL24 NDUFA10 ECM1 TUBA1A WDR43 MTRES1 PA2G4 SF3B5 LYAR COX14 NOP10 LPGAT1 BTG2 ABHD11 LANCL1 CANX COPA SLC2A1 ILF2 DCN RNASEH2B COL7A1 GAPDH LSM5 MMP14 EPGN SERPINB2 ATXN1 PRC1 PARP2 GALNT1 PPIB GSTM5 MYL6 CALML3 PITX1 ZFP36 APBB2 CKAP2 FADS3 H3-3A ACAT1 SERPINE1 NFKBIZ NAV1 TOP2A LRRC59 PHLDA2 CDCA7 PLGRKT GNAI2 ODC1 CCNB1 TM4SF1 EEF1G CAPZB TK1 ENDOD1 PAK2 NOP56 CASQ2 RALB ACTB GLO1 PDLIM1 NSMCE4A EHD1 MTAP RANBP1 DUSP6 SLC25A5 FSCN1 MAP2K3 PHB2 CD47 ETFA SH2D5 NUDC TNS4 AVPI1 PIM1 DEK HSPA4L GNL3 PDCD4 SOX9 ACTN1 MAT2A APP LRRFIP1 TMEM167A S100A8 UCP2 CLIC4 H2AC16 FXYD5 ZNF706 SEC61G GMNN COTL1 ALAS1 TES CDCA8 LLGL2 LSM4 RASA1 ACTA2 ENAH TFG RAB1A CHIT1 POLA1 PFN1 SERBP1 MSN PRSS23 TPD52 VAV3 RGS12 ITGA6 WDR1 CTTNBP2NL ARL8A SPARC SOSTDC1 CD9 NDUFS8 TTC39B TACSTD2 ARL4C HMGA1 VEGFA SH3BGRL3 LAMB3 AK3 ERCC1 KRT4 NFKB2 POLD4 MOCS2 SAMD12 SEC61A1 DNAJB1 CNN3 USP1 EPPK1 PTRH2 CNBP ORAI2 DKC1 CAMSAP2 TNNT2 TWF1 VWA1 GORASP2 NAA38 H3-3B SLC25A17 TST EREG GSTA3 PARK7 PPP1R14C ENO1 TPI1 MYO10 MCM2 MET CAV2 ANXA5 EIF3F KLC1 LSM6 SPCS2 NRAS KLK10 PRKAR1A SPARCL1 MXI1 SNAI2 LIMA1 PTGR1 TJP2 FLNB ATP5MC1 CHIC2 LEPROTL1 SOCS2 IGFBP3 TMBIM6 FAM3C UQCRQ PDGFA SWAP70 KRT15 SMC4 ID2 ERP44 PARVA BTF3 SFR1 FNDC3B OSTC COX17 CTSV GNAS OXCT1 RXYLT1 BMP1 RAD23B S100A10 GCAT EEF1A1 MAPRE1 ITPRIPL2 UBE2N RAB31 PDIA3 LGALS7B RPP38 PLAUR GADD45B DUT SIVA1 FLNA MTSS1 KRT18 CALML5 RAP1B ELK3 TPX2 NAA10 PTHLH RRAS DCTPP1 CDCA3 DUSP1 PCNA SMC2 DNAJC9 ARPC1B RALBP1 SPINT2 NACA HPGD NFE2L2 SRI LPP ALDH3A1 BANF1 CRABP1 SKIL SEMA3C RAB8B H4C1 FBL FLRT2 TCOF1 DAP EVA1A BLCAP MYADM TLN1 SLC25A24 CFLAR BIRC5 S100A6

Column: 41467_2024_51096_MOESM5_ESM.xlsx-table2-Unnamed_0; 41467_2024_51096_MOESM5_ESM.xlsx-table2-gene
Genes (662): CFDP1 NDUFS6 UBE2N ELOVL4 AGPAT5 KRT18 PSME2 ARL1 MGST2 FAM133B EPCAM RAB10 ATP6V0B ETFA PSAP PDLIM5 SMN2 MFGE8 HAX1 CRIP1 YIF1B P4HA1 ACTG1 ID4 PCNA RBM3 SPTAN1 PSMD1 DTYMK RPP21 ZFP36 SIVA1 CDV3 FAR1 ATP5PF NOP58 TUBA4A PSMD6 FAM120A NUCKS1 RDX ARPC2 MPLKIP CTSD ALDOA TMEM256 CDCP1 ADIPOR1 TPR SOD1 RUNX1 SDC2 ATP5MK UBL5 ID3 RHEB HMGB2 S100A16 PXDC1 CUL3 YWHAZ TNRC6B FGFBP1 COX7B PDCD5 SLC25A4 FERMT1 PPP4R2 KRTDAP ZCRB1 PPP2R2D GJB4 CD9 NDUFC1 DAP MYL12A GNG5 NDUFA6 PRP4K GEMIN7 CDC42EP3 ADARB1 PHF5A MYO1E MAPRE1 NIPBL NUCLEOLIN MYCBP HDGF BTG1 NFKBIB NDRG1 COPA CD109 SHISA5 EIF1AD COX6B1 SGK1 NDUFC2 ATP5IF1 TMEM258 CAV2 DYNLL1 SLC48A1 NDUFA5 VPS26A CAPN2 BCLAF1 CBX5 STT3A PIN4 EMC2 CA5B MGST1 KRTCAP2 TSR1 RALBP1 RABL6 H3-3A SLC38A2 CAPRIN1 HDIP1 SLIRP KLF9 PUF60 ARPC5 ATP5PO UNC50 NAA38 CPPED1 GLRX5 TALDO1 UQCRB ESYT2 SEC61G SFT2D1 STX4 POLR2I ECI2 H1-0 TMEM140 CAT WASF2 POLR3D CHD4 SEC61B EMC4 EMP2 RAB11A ST13 DSC2 CGGBP1 HMGCS1 SDC4 GSR GMPS DDX18 SULT2B1 NEMF XBP1 CXCL2 TAF10 TMA7 BLCAP CAP1 SLC25A5 COX20 ATF3 WBP11 CCNDBP1 HEMK2 RBBP7 MTRES1 CKS2 UBE2D3 ELK3 PPP4C TMEM147 AKR1A1 FAM32A HCFC1R1 CNN3 AKNAD1 PABPC4 CAMK2D SUPT5H DEK ADPRH CCDC124 GPX2 UQCRQ VCP USP16 COX6A1 VASP CNOT3 HK2 F11R EIF4A1 POLR2L RALA MXD4 TAF1D LGALS3 PRSS23 PPP1R12A PTK2 NDUFA13 SMIM20 DHX36 SBNO1 PPIC VTI1B NUS1 NHP2 PNRC1 NDUFA1 GNPNAT1 ANXA5 PROCR WNT5A USE1 SLC2A1 FXYD3 IGFBP7 SLC66A3 CFAP298 MPHOSPH8 NDUFA2 LGALS8 CPNE8 CKMT1A COX8A UQCRHL MIER1 WDR43 QNG1 NDUFB2 ACER2 LLGL2 RCN2 ANXA7 SDCBP NDUFB3 SMN1 TMED9 FTL HES1 DNAJC15 TXNL1 LPP SERF1A CSTB POLR2K DDIT4 RBMS1 MED8 HELLS PERP GJB3 CCT8 SERF1B KRT17 PLAUR SOX15 H3-3B EMB PLD3 LSM5 ARL8B DDX6 ATP2A2 RAB5IF SERINC1 ATP6V0D1 MOXD1 FXYD5 SRSF9 VSNL1 TGFBR2 STAG1 PPDPF LAMTOR3 ARL16 TMEM128 H2AC16 CDKN2A DEGS1 COPS6 CST3 YBX1 GNL3 SNRPF STAG2 COX7A2 DNASE2 DSP ADSS2 RAP1B CDKN1B ABCF1 RRAS TNNT2 EGFR C5orf24 JUND KNOP1 AHNAK YTHDC1 UQCC2 ZFP36L1 RTN3 AKR1B10 PDCL3 LAPTM4B DNPEP DUSP1 ELOVL7 GNG12 ITGA3 MTHFD1 NDUFA7 ASS1 RAB34 SERBP1 MYBBP1A CEBPZ CTTN UBA5 SOSTDC1 KDM1A CTSB DPY30 POLR1D CTSH MAN1A1 AP3M1 EHD2 MAPKAP1 IVNS1ABP ATP5MF PGK1 ELOVL1 S100A6 CLIC1 COX7A2L CAV1 PSMA1 CDH13 BOK CHRAC1 LGALS9B FAM167A TUBA1B SH3PXD2A RBM8A RBIS SAT1 ANXA1 CCZ1B LSM6 ANXA4 GART CR1L ADH7 SH3KBP1 GTF2F1 APP TMED2 USP8 HNRNPA0 SMARCA5 RUVBL1 HRAS YEATS4 HINT1 LMO1 CKMT1B SSR4 CITED2 MORF4L1 UBA2 SNRPB PRNP FYRD1 GABARAP TXN CSNK2A1 DAAM1 HNRNPA2B1 GOLGA7 LY6E HNRNPM EHF HSP90AB1 ITGAV UBE2I TMPRSS11D NDUFB4 NOP10 PSMD7 URI1 DNAJA1 FLNB INHBA ANXA2 NDUFA11 TUBA1C PFDN5 CDC50A SLC3A2 DDX3Y SET MNAT1 CLINT1 ST3GAL6 RAB7A TAF13 ACIN1 EEF1A1 GAPDH DMKN TAGLN2 SMDT1 NAMPT PHLDA2 C1orf174 MAP1LC3A HSPE1 PSMC1 PRKG2 NDUFA3 THOC7 CCZ1 PHLDB2 ACTR3 EIF5B PDAP1 VPS35 NUBP1 CD2AP CORO1B SRPRA PSMA7 PET100 SYNGR2 FOS NDUFS4 SNRPA1 PSMD4 FST PPP1R14B MTHFD2 ID1 ATP5MG UQCR11 RAB32 LSM4 SNRPD2 CD47 TBCA PLEKHB2 GIPC1 IFITM3 PSMD11 CADM1 CTSA MYL6 UGP2 DERL2 GADD45GIP1 SDHD TPRG1L ADAMTS1 FKBP3 NAP1L1 UBE2R2 SMC4 ITGB6 MSL3 AP1S1 BSG SERINC3 PLEC TMBIM1 NOL7 ESD SF3A3 SNX3 SRP9 RAB9A HNRNPD FUBP1 NPM1 ELP5 RAB8B RPN2 SLC20A1 VMP1 IFITM2 EXOSC7 ZFAND5 ARHGEF5 SMAP1 KRT6B AVPI1 S100A14 SLC7A11 NME1 CTSV WDR89 ZCCHC9 COX14 ATP5MJ NARS1 CCDC174 IMP3 GMFB H4C1 ATP1B3 TMPO EIF4EBP1 NFE2L2 ENO1 TCF4 BCL10 ITGA2 TACSTD2 ARPP19 IPO7 PPP1CA MCL1 HEXIM1 PYCARD SLTM ZFR AK2 ALDH3A1 UBE2M DNLZ IER3IP1 TIMM8B VEGFA CANX PFDN1 SON SSR2 POLE3 CCDC34 ORC6 PLIN2 ARF1 IL1RN EMP3 NDUFAF2 DBI DPYSL3 ITSN2 GCLC DNAJC10 MGST3 SNRPD3 SH3BGRL BLMH COX17 PTHLH KRT16 PSMG4 GORASP2 TMEM238 CCNC ACP1 PRXL2A MCTS1 ARL2 FKBP11 ARPC1A SUB1 GSN CCND1 NQO1 IMPDH2 COMMD4 PSIP1 DPM3 LGALS1 RHOC JAG1 DDX21 VDAC2 AZIN1 H2AJ ATP6AP2 MAFB UGDH GSS BET1 B2M DLD PDLIM1 ITM2B ROMO1 TRAPPC4 NUPR1 HMGN1 PTN MAP1LC3B EEF1B2 MAP2K3 HMGA1 MTDH CBX3 VWA1 RAC1 ANAPC13 NUDCD3 OSTF1 KIAA0040 CAST MAPK6 GDI2 EIF3J RNF10 AIG1 MIF HMGCR CCT2 EIF6 SDHB PTPN12 GJA1 UQCR10 ATOX1 HSPB8 FOSL1 S100A8 NAA20 CAPG LAMP2 BOD1 SERPINE2 SPARC PSMD5 RXYLT1 RNF4 MRPS18C RAB5A NDUFV3 PIGP NMT1 TSLIG3B LDHA LPGAT1 RNASEH2C VAMP5 CIB2 SF3B5 PLEK2 PPP3R1 TIMM10B DSC3 RAB14

Column: 41467_2024_51096_MOESM8_ESM.xlsx-table5-Metagene
Genes (9): ADGRE1 SLAMF9 CX3CR1 LGALS3BP MRC1 PF4 TREM2 CLEC4A C3AR1
